Paper: PMC9977811 (part 1 of 2)
Gene lists read by software from the paper's tables and supplementary files (Rummagene). Names were converted to human gene symbols, whatever the organism studied; row order is not kept.

Column: Table2.XLSX-Sheet1-Gene
Caption: Click here for additional data file
Genes (89): SSTR4, DDC, CLEC4M, GPX2, SLC11A1, GPD1, H1-6, CYP27A1, WIPF1, EYA2, FHL1, AGR2, NQO1, LEPR, CCL2, KLF4, AQP4, HAO1, VCL, SLC7A5, WWC3, HBA1, GCLC, KCNAB1, NEBL, KIF17, LPO, HBB, KAT2A, STIL, SFXN1, GAPDHS, EPAS1, NCF2, AKR1C3, UBE2A, UBE2D1, LMNB1, NOS1, UBE2R2, SLC7A11, FOXM1, COXFA4L3, ALDH3B2, PGM2L1, GPX3, ALOX5, NRG1, DUOX1, TACC1, NOX5, PF4, COX4I2, PPBP, COX6B2, SOCS3, MFAP3L, H3C10, COX7B2, ACHE, FMO2, CA9, SH3GL2, CDKN3, INSL4, SRD5A1, TXNDC2, GNG11, POF1B, DAO, TUBB2A, TRAK1, ASNS, ESPL1, SNCA, H2BC5, PSAT1, ADH4, GAPDH, LIN7A, CACNB4, CAT, TXNRD2, BAAT, S100P, ERO1A, PPP2R2C, AKR1C1, CBR3

Column: Table4.XLSX-A-B-gene
Caption: Click here for additional data file
Genes (950): SV2A, GPRC5C, MYO1G, IDI1, DNAJB4, SAMD9L, PIM3, B3GALT4, EPS8L1, TRPC1, CLEC3B, TGFBI, FLNA, MCM2, IBSP, KIAA1549, NXPH4, SYT12, PTPRB, GPR161, PCSK2, CYP4B1, TNFAIP2, MLPH, OVOL2, EFNB3, LAT2, CD14, IFI44, EPHB2, LDLRAD1, SRPX2, ELOVL3, HPN, NPAS1, AXL, TFF1, HMGB2, ID1, LCN2, COL6A3, GALNT6, COL1A2, AKR1C4, WDR54, TP63, TM4SF1, CTSC, DUSP6, VIM, ESPN, ISG15, CHL1, PHF19, SRMS, HPD, OGFRL1, NHS, TMC4, TNFAIP6, LAPTM5, CYB5D2, FAP, SLC4A7, KBTBD11, CFAP251, RRAGD, EML4, IFI16, CA11, BMP3, HYAL1, PTP4A1, UGT1A6, KDR, RAC2, AQP7, AMN, GABRE, SALL2, WASF1, CD74, SAMHD1, CD40, SEMA3A, FAM3C, CST6, UCK2, AKR1C1, COL21A1, INMT, COL5A2, DOCK5, VNN1, UGT8, C1QTNF3, CBX2, C3, C8G, SLC1A7, COL6A2, CLYBL, ZFP42, ALDH1A3, GCNT2, MEX3D, FADS2, TRIM2, LDHD, DSE, STK32A, PDZD2, PDLIM4, GSTP1, HMGCS2, DQX1, PMAIP1, STK11, GPC4, PRRT3, STOX2, ADH1B, IFI27, PDE4D, CXCL6, MYH14, SPINK2, GLS, PLEKHA6, VCAM1, BACE1, EMCN, PPARGC1A, RND1, MT1H, LAMC3, RPS27L, GADD45A, CCK, NPR1, POF1B, MXRA8, B3GNT4, TNFRSF9, VSTM2L, RAB27B, CBR3, ALOX5AP, CKMT1A, MANSC1, EGFR, EPN3, BRIP1, CASP9, SULF1, IMPA2, AMIGO2, LRIG3, NACAD, MYBL1, FCN3, CA12, KIF3C, GPR35, MARVELD3, GGH, ORM1, RASSF8, ATP8B2, ACE2, KCNE3, C1QA, CEACAM7, TTC22, KLHDC7B, PER3, ITGAM, BNIPL, DTX3, CAPN5, MNDA, MAOA, ABCC2, DCDC2, MGST1, DNER, SORBS2, IRS1, CDCA7, MSLN, MTHFS, FILIP1L, MYO3B, ST3GAL4, PBX1, RNF186, PTPRN2, SAMD4A, EYA2, ALDH3A2, MSMB, PLA2G4E, TNS4, FZD10, VCAN, ZBTB16, SPEG, FYN, TSPAN8, ITGB2, ZFP36, CALML5, HLA-DRB5, IDS, FHL5, ANG, GPC6, MT1E, KRT6A, SAP30, NNMT, OVGP1, PDK3, LSP1, TM4SF19, MUC13, KCNK1, BMP6, CAMK2N2, KRT7, SLC15A1, HLA-DRA, GNAI1, SERPINA4, KLF15, MDK, EMB, HK3, INSL4, NOTUM, ODC1, GDF11, PAX9, IVL, TPX2, PNMA6A, CABYR, DACT2, GSTO2, PIPOX, KRTCAP3, ANLN, COL8A2, WFDC3, DOC2B, EID3, PXDN, GABRB3, TWIST1, CHST3, TIAM1, ADAM12, CYP2C9, THBS2, CLSTN1, C1QB, PTPRR, RASGEF1A, HMGA2, UHRF1, ERBB3, DNAJC15, KRT83, STMN1, EPAS1, CNKSR3, PLEKHO1, NT5DC2, NR0B1, RAB25, STK39, ANKRD29, HCLS1, CHRNA1, RAB17, SFN, LY6E, GLCE, PNMA3, CDH17, MAP7D2, MMP13, CBR1, HCK, CD38, PFKFB4, ANKRD13B, FGG, DCBLD2, ELMO3, TSPAN7, HAL, GCKR, CREG1, KCNK3, EGF, FGB, BAG2, EDNRA, CD207, FOS, TYMS, ZNF43, FA2H, LAD1, SOCS1, MYO5C, FRMD5, DMBX1, TESC, CAV1, PIR, SMPDL3B, CRTAC1, SLC9A2, AKR1C3, SPIRE2, CYP4F11, ADAM8, TXNRD1, CRABP2, SRXN1, LAMA3, PPP2R2C, PLXNB3, GPR68, SLC44A3, BBS4, TMSB4Y, SLITRK6, CARD6, SLC43A3, SERPINH1, TNC, TOP2A, AKAP12, PEG10, NRIP3, KIF15, KRT15, TNNT1, ACMSD, CTSK, HSD17B2, SEMA4G, CX3CL1, PLAT, ZFP36L1, PANX2, UBE2L6, ABCB6, DNMT1, KCNK5, ADORA1, PNKD, GPX3, B4GALNT2, DUOX1, MYBL2, GBP1, EPS8L3, ISLR, AIFM2, HS3ST1, FSTL4, SPOCK2, PPFIA4, LGALS1, COX4I2, WIF1, DNTTIP1, SCD5, IL33, LIMK1, CA4, ENPP3, IL4I1, TMEM25, SPINK4, GJB1, CYP2C18, NPTX2, UGDH, SLC6A20, SULT1A1, RGS17, PTK6, MEX3A, ATP1B1, SERPINB5, ZNF462, LBP, NMB, CAMK2B, CDC25B, RSAD2, CSF2, CREB5, IL1B, KIAA0319, TRIM31, PEBP4, FLRT3, TNNC1, THRB, INHA, PTGES, TUBB2A, SGCE, SLC16A11, LGALS4, PRRX1, CXCL10, TLR2, GDA, PLA2G4A, MMP12, MT1G, PAQR5, MUC1, TM4SF5, LHPP, RGL1, CHRDL2, KCTD14, GPT, AVPI1, CACNA1H, CDC42EP3, GK, CKM, IL17RD, KLHL30, NETO1, ADAMTS14, CBLC, SLC16A5, SHH, AKR1B10, SSTR1, CPD, SPRR2D, CAPN9, CHPT1, GPRC5D, LRRK2, MBOAT1, CFD, RHOBTB2, UBE2C, KCNA3, CHIA, LMNB1, ZNF92, MDFIC, ALPP, SLC14A2, EPHX2, ME1, UCHL1, NRP1, PBLD, PTHLH, MMD, FXYD4, BASP1, PF4V1, CAPN6, CDCA4, ECE1, SLC22A3, PKD2L1, CYP3A5, MAPK4, APBA2, SPINK1, CILP, FEZF1, UMODL1, EGLN1, IGSF21, RCN3, AMDHD1, SCARB1, LTBR, CORO1A, DUSP4, CCND3, SERPINA3, HOXD1, ICAM1, EFS, SLFN5, KRT86, RHOV, ABHD4, LCP1, RHCG, TMED6, AEBP1, S100A5, NKX2-1, TJP3, GAL3ST1, SCNN1A, ACSM3, LMO7, PCSK9, ZNF100, S100P, FRMD6, GCNT3, FGFR4, FAM107B, CDH2, MEGF9, S100B, ARSJ, CYP39A1, AQP3, FBXO32, AUTS2, POU3F2, CPS1, NLGN2, NDP, HLA-DPA1, SCGB3A2, SIX1, RAP1GAP, ADPRHL1, ATP2C2, TP53I3, SMARCA4, FGA, C1QC, HOXB3, SCUBE3, KYNU, PPP1R1B, LYPD3, CPLX2, MMP3, MXRA7, ABCC3, PLA2G10, PSCA, COL3A1, CADM1, MMP9, EGFL7, OLFML3, FOXJ1, PRDX1, CMBL, ABTB3, DPYD, UPK1B, DNALI1, CCL7, RUNX2, ITPR1, CDCA8, PEX11A, PGC, TMEM17, BST2, CLDN5, STARD10, TMEM37, ENO2, PTTG1, MFAP2, OXCT1, HLA-DQA1, GOLIM4, CD274, SLC16A14, ARHGEF16, SERPINF1, RAB26, FHOD3, SLC16A4, BCAN, CLDN9, EPHX1, CILP2, CCL13, BLVRB, GLB1L3, KIF4A, SLFN13, PLA2G4F, FABP3, SLC7A2, DUOX2, GPX7, SCIN, IDH1, HAPLN3, TFAP2D, LIPH, S100A12, PHLDB1, BCAS1, NRG4, HNF4A, NR4A1, APOM, IL17RE, IRS2, COL5A1, S100A14, SP8, BAG1, CATSPER1, FCER1G, LIMD2, CDKN2C, PDX1, CHML, GSTA4, PTPN22, CAMK1D, B4GALNT3, SORL1, AGER, ALDH2, PDK4, CCM2, POPDC3, FNDC5, CLEC4A, LRRC15, AIM2, COL12A1, SIX4, HAVCR1, CLIC3, IGF1R, EML2, GABARAPL1, AGTR2, STMN3, ORM2, SLC5A1, CDH3, DDIT4L, MAP2, FXYD3, CD55, TMED3, PCP4, COMP, STAC, CA8, BCL2, ZNF107, FURIN, FAM111B, CCL28, PRRX2, ALDOC, ABHD2, CLDN7, AIF1, RGS10, MELK, KCTD12, PRX, SYTL5, SIAE, DCLK1, ARHGAP20, SBK1, ITGA2, SFRP2, MCEE, AQP4, COCH, AMBP, TM4SF20, SLC44A5, GPR84, TDRD5, NEO1, TSKU, DPP4, PTPRM, ANXA10, HTRA1, STYK1, HIP1, PIK3C2G, GAS2, APOBEC3B, RDH10, DKK1, POSTN, CSF1R, WFDC10B, SPSB2, TALDO1, PSIP1, SLC7A11, PTK7, SACK1H, SDC2, RNASE6, SLCO2A1, PIP5K1B, SORD, FOLR1, CYBB, ANTXR1, CDC20, SLC26A9, ANKS4B, REEP2, MYBPH, PER2, ATE1, FZD2, COL11A1, ITGB8, ERN2, PCOLCE, CYP4F12, SLC45A4, FCGBP, HGD, AGA, CTHRC1, SLC6A3, TRIM29, RTN4RL2, CPB2, TOB1, ZNF85, RSPO3, ALDH3B2, NMNAT2, CRYGN, SLC28A2, SPOCK1, PTER, OSGIN1, TNFSF10, FN1, HTATIP2, TMTC1, TNIK, TFPI2, BACE2, PCSK6, THEM5, RASD1, ITGB3, FASN, KCNQ5, KLF5, TRPM8, CMTM3, ETNK2, SFTPD, CLEC5A, NR4A2, NRM, GEM, CA2, ZNF439, ALS2CL, EDN2, CCDC28B, AGR2, GRP, ZNF682, ARL14, TCF19, EDNRB, RAD54L, ACSL3, TXN, GPR173, C19orf33, CHI3L2, TACC2, TUBB2B, CCNE2, G0S2, CHMP1B, SLC16A9, CNN3, GSR, DAPK1, KLB, ALDH3B1, XK, SMURF2, MMP11, COL1A1, TRIM36, PLA2G1B, CRISP3, CPEB2, ZNF738, PDE3A, UPK3B, FIGNL1, SOX2, TST, GDF5, FAAH2, LGI3, PGD, TMEM92, AADAC, IGF2BP2, STK17A, FCGR3A, SCARA5, ASF1B, TNFRSF18, CYP24A1, SGK2, PIK3C2B, DPYSL3, CDH11, CES1, AGR3, KLK8, FCGR2A, TSPAN1, TUBA1A, VEGFA, SLFN12, GPRC5A, GKN2, ASAH1, EREG, G6PD, CSF1, KLC3, NQO1, CD53, FGF12, CCL2, DUSP1, TMEM158, VAV1, ZNF486, ZNF714, GUCA2B, ENTPD8, KLF2, ABLIM1, USH1C, NOSTRIN, MICAL2, IYD, RFK, HYCC1, RORC, SLC35A1, GCLM, SFTPC, GULP1, ITIH2, ZNF608, THBS4, TINAG, PF4, SACK1E, KCNE4, ANPEP, SELENBP1, IL1RAP, FGL1, TBC1D2, GDPD3, TPD52L1, NFIB, HKDC1, KIF13B, KRT17, VILL, TTYH3, ROR1, LAYN, GCNT1, KREMEN2, OPN3, FECH, CARD14, SLPI, CLU, SCG5, CDCA5, SUCNR1, SQSTM1, MAFK, APLP1, ATOH8, PDPN, ACADL, MMP15, CLDN18, IFI44L, GLYATL2, IFITM1, SIX2, CPM, C6orf141, TIPARP, HCN4, RASAL1, KLF4, PKD1L2, LRRN1, SBSN, SPR, NTS, ARHGEF19, GPX2, CMTM4, PTPRZ1, B4GALNT4, GRAMD1B, ALDH3A1, GCLC, PLAU, S100A2, CA9, EBPL, SPTB, ADH1C, CAB39L, SMOC1, GLI3, FAM107A

Column: Table4.XLSX-A-C-gene
Caption: Click here for additional data file
Genes (2038): GDF10, MBOAT1, OLFML3, MOXD1, GJB2, DTYMK, UCHL3, ENTPD7, ARHGAP30, PLD4, FAM107A, CASP14, STMN3, CD33, MBIP, ZFP3, AGR2, SLC10A4, KIF21A, RETN, EPS8L3, SERPINA4, CD4, NT5E, EPHA3, EMP1, HS6ST2, MOCS1, C1QTNF7, SPAG8, MRPL13, GPR35, CDR2L, FOXM1, PRR15, CRLS1, DHX37, RUVBL1, CYP2U1, STC1, GYPC, KIF4A, SLC6A8, RHPN2, GAN, ATP8A2, PHKA1, TMEM125, GLA, ALG3, IRX5, ZNF211, CHAD, FBP1, HYAL1, SFTPC, RAI2, RASSF4, PLCH2, KLK6, TNFRSF14, EFS, LY6E, DCLRE1A, SLC9A2, GTPBP4, GGA2, HAS3, GDPD3, FGB, ALDH3B2, IL16, PAG1, PTGDS, CENPH, CTSZ, SERPINB5, UTRN, TNS1, COL8A2, CNN3, CHML, BCAN, BZW1, PKD1L2, GNG7, CA8, CDC20, ME1, SLC27A3, SLC27A1, CTSO, POPDC3, SDC4, HABP2, PTGFR, JUP, SLC40A1, OIP5, ECM1, CCNB1, ADAMTSL2, ZFP36L1, DNAI1, GPRASP1, CASR, ST3GAL4, AURKB, RASGRF1, CCT3, SACK1D, UCHL1, GPI, GTSE1, DAB2, SLCO4A1, AUTS2, IGFBP3, BST2, PDGFD, KCNJ5, CKS1B, CIB2, REN, PHLDB1, TIPARP, SHC3, SPON1, IRX6, CST5, SMARCA2, CYP2S1, SRPX, CCL28, SLIT2, GPR162, XRCC2, HBB, BCAM, LST1, HLA-B, TNNC1, SORD, HNMT, HSPE1, SACK1A, TTYH2, SMURF2, TACC2, PON3, MAPK6, CD22, RASGRP2, FCRLA, PLEKHG1, HSD17B6, TREM2, ENPP5, CENPI, TDRD5, AMY2B, KCNF1, UGDH, MCM10, FCGR3A, PRC1, SERPIND1, SLC16A14, RBMS3, MAP4K1, COL25A1, CTF1, EVI2A, SACK1G, ITGB2, GNPNAT1, BUB1B, TIAM1, GSN, CLEC4A, NCAPG, GIMAP7, PDE4D, CCL26, SPTB, CTSS, PLCH1, TFPI2, PERP, CPB2, NDUFV2, ATP1A2, E2F8, SFXN3, SNRPF, KIF15, ENTPD3, UGT2B4, AKAP12, CTNNBIP1, KIFC1, NHS, SMOC1, CTTNBP2, PPP2R2C, P2RY12, B3GAT1, TPPP3, SYNPO, PLEKHH1, GPNMB, GALNT4, LRIG1, CD48, LRRC31, GABRA3, FCN1, S100P, SOSTDC1, LRRN3, DNALI1, NTS, HHIP, KLRC2, PRRT3, SGMS2, GAS6, NUDT15, TXNRD1, SLC2A1, MPZL2, CLEC5A, CH25H, HHLA2, ABCA3, GCKR, CHEK2, SARS2, SESN3, SFXN4, C1orf162, CYP4X1, CFHR3, ATP2B1, CD1C, MAF, ZNF334, NUP37, FOXA3, MAP2, MGST1, CYP4B1, KITLG, ALDOA, GLDN, NPC2, PRELP, PPM1H, HOXB13, PARP15, BTN3A3, CHI3L1, NR4A2, RAPGEFL1, RPS6KA1, PLK4, VEPH1, RTN1, KRTCAP3, DPT, ZNF441, ZNF462, TM4SF19, MMP28, USH1C, AOC3, SACK1F, CENPK, PLA2G12B, BTN2A2, TUBAL3, PI3, CA12, AZU1, LGR6, CCNA2, SPAG6, GABARAPL1, C8G, GIMAP4, PLEK, GLRX2, TNFSF11, SPARCL1, BIRC5, RASGRP4, TDRD10, ACAT2, MTHFD2, PRDX1, MFAP4, NTSR1, TTC29, TMPRSS11E, FZD10, ANLN, KIF18A, SYT12, TM4SF20, ERP27, UBE2T, OCLN, AHNAK2, BAG1, TOMM40, TLR8, SYNE1, LSP1, PAPLN, PBK, SPINK4, INMT, KRT6B, TMEM130, C8orf76, FLNA, NPR1, AQP4, PLOD2, C7, TRPC6, IL6R, KLHL30, GINS2, CCL17, PER3, RAB36, NME5, CD207, COL14A1, PTPRO, COL21A1, STK11, GPSM3, RPS4Y1, DLEC1, WDR91, PLXDC2, FGL2, HLF, VIL1, SPATA6, GPR65, MNDA, SQLE, SUCNR1, PTPN13, CYP24A1, HAVCR1, BMAL2, ANXA1, CDX2, CA10, CCL13, WNT10A, ZMYND10, RHCG, EMG1, PKD2, NLN, CCR4, SELP, CHAF1B, HLA-DPA1, ARHGAP18, MYBL2, STAP1, HOXC13, PROC, COL9A2, RAB11FIP1, CPA3, SNX21, TMEM45A, CD79B, FGD2, OVOL2, CYC1, RRM2B, CRISP3, TLE2, CNR1, TEF, SLAMF9, TRIP13, PLCB2, MS4A1, IRX1, MAP1LC3C, TPI1, CHL1, TOX, ELN, SIGLEC9, MS4A7, SNRPA1, FRAT2, PCSK6, CD300LF, MAN1C1, NTN4, SLC7A1, ANXA10, FXYD3, DYNLRB2, GOLGA8A, EGFR, LGALS2, CHMP4C, MAFG, ITPR3, GLDC, SMOC2, DDX11, CHRDL2, RRM2, FEN1, GIMAP8, ESAM, BEX5, GNGT1, COL7A1, TMSB4Y, EBF4, ITM2A, DIAPH3, MARVELD3, FOS, FGF12, BAIAP2L2, FABP3, MFNG, ETV5, CDCA3, CD1A, ZNF253, KLF5, B3GNT3, GCLC, PON1, CABYR, LSAMP, SLC3A2, RAC3, CD40, UPK1B, KRT6C, MS4A6A, ROR1, HCK, CENPM, ZNF154, RSPH1, PFKFB3, KLHDC7A, SGPP2, COQ3, MMP13, CSF2, TIPE2, PLAT, STARD10, HAVCR2, STK33, CTDSPL, XAF1, RNF183, OLFM1, GALNT10, CLDN9, TYMS, SMARCD3, DBNDD1, LHFPL3, MACF1, HAL, EZH2, NCAM2, PLA2G4F, BMP5, ABI3BP, ARID3A, SLC15A2, RXRG, HTRA1, ERCC6L, FAM133A, FLI1, SYT5, FCGRT, TMPO, FMO4, PMP22, LAMA2, TMEM25, CCNE1, DNAI7, EMP3, INPP5B, CSF3R, A2M, TRAF2, SLC15A1, EID3, FCHSD2, E2F1, DOCK10, ABHD3, DOCK5, ADRB1, POF1B, VEGFC, INHA, PPIL6, AMN, PRSS12, FAM24B, LEFTY2, IRAG2, ELOVL3, GAS2, HSPD1, ODAD1, TMPRSS2, ASPM, DNAJC10, MASTL, LBH, PLXND1, LDAF1, VAV1, PTK6, RGMA, PFN2, GCH1, TRIM15, HNF1A, IQGAP3, KCNE4, PDE3A, CADM1, EGR2, SLIT3, CARD14, ST3GAL6, BEX2, ACSL5, HOXC9, FANCA, NME1, IL13RA2, RGS18, PPP1R12B, IL27RA, CD274, DMBT1, HLA-DRA, CD74, SPHK1, CLDN18, NCALD, RNPC3, VWF, IGF1R, TPSAB1, PRAM1, BUB1, CCDC34, POLR1G, RCSD1, HSPB8, RNF175, SLC5A5, MTA3, CAPS, ALPL, ITGAL, TMEM171, OTX1, TRPV2, ENPP3, SLC16A2, SALL2, AGER, LRRK2, RFC3, KCNQ5, GNG11, AQP1, HS3ST5, B4GALNT2, GFRA1, SLC46A2, F12, CORO1A, HLA-E, DLX3, KRT16, SSPN, MRPS35, PROS1, CRTAC1, KLHL25, AXL, CLXN, PKP3, ZNF431, CD163, NUDT8, ERLIN1, TBC1D10C, AIFM2, MTSS1, SERTAD4, HLA-DQA2, ZNF493, GSPT2, LGALS9, ZNF354C, SLC18A2, VAX2, SLC27A2, MS4A4A, HMCN1, SULT1C2, CHAC1, SPATS2, CA3, BAG2, SORCS2, BANK1, SLFN5, KRT8, CLIC2, GINS4, ITGB8, STEAP1, HTR1D, FHOD1, KCNE3, CDT1, HDDC3, TALDO1, IDH1, DNAJC12, OXCT1, SACK1H, SNRPD1, GABRE, KIAA0319, ZNF367, PTP4A1, HLA-DQA1, ATP13A4, CNTNAP2, CHRNA5, ENTPD2, TIPIN, STIL, TTK, NNMT, PITX2, CCNB2, IFIT1, CCR7, CCND2, APOBEC3C, SPRY1, SHROOM4, MND1, CDC42EP1, TMTC1, MAD2L1, CMAS, LCP2, KIF20A, NCF4, C1orf21, C1orf116, SPRED2, MAP2K6, CLDN10, SLC12A8, PTGER2, CAMK1, RCAN2, CSPG5, DAAM2, SIGLEC1, EVI2B, OAS1, ZSCAN18, IGF2BP1, FILIP1L, NLRC4, FCGR2A, RAB3B, KIF23, FXYD5, NEK2, CBR1, GNAI1, DARS2, LAIR1, CEACAM8, MAML2, RNASE6, TACC1, SGK2, BFSP1, DOCK9, EIF5A, PNMA6A, ACAD8, MRC2, DEPDC1B, MAGEB2, TXN, SLC47A1, EMB, RBPMS2, NPAS1, PRAME, BMP3, ARMC9, APBB1, CIITA, LTBR, SAMHD1, FHL2, PDX1, ARL14, CPAMD8, FCER1G, IL7R, C8A, ENDOD1, IL6ST, SCN4B, IFIT2, SLC25A15, SMUG1, IGF2BP3, STEAP4, CREG2, BLK, HDC, PXMP4, SPI1, DERA, SAMSN1, MBNL1, GLS, HPD, TGIF1, KIF14, KLRB1, SCGB1A1, NFATC2, NDC80, ABCC2, S100A7, CD180, DSP, IVD, CCNJL, SCGB3A2, SLC39A14, FCGBP, TEKT1, MOCOS, CD28, ZNF671, SLC39A4, SPTLC3, CPNE2, GPR171, CKAP4, GPR132, PIK3IP1, GSR, RDH10, SPRY2, SLC14A2, ADAMTSL4, RAET1E, HPCAL4, SFTPD, GMNN, DPYD, UBE2C, PITX1, EPDR1, PSAT1, HIP1, NR0B1, DES, TMT1A, CLEC7A, FCER1A, SLC22A3, GPT2, GIMAP2, HLA-DMB, CXCL12, MUC13, RGS11, CENPN, DOC2B, GRAMD1B, CAT, GALNT5, MYO1G, SLC16A9, TMED3, SLC5A6, ZNF750, SUSD3, SLC7A5, CDC6, CDC25C, CXCR4, PSMG3, ICAM1, BTG2, LCA5, CD5, CD36, GDF15, ADRA2A, CEACAM21, BASP1, SRGAP1, CDCA8, SEMA4G, GCLM, ANPEP, PLEK2, CAPSL, FKBP11, SIT1, ANK3, TNC, PTPRC, EGR1, ALDH1A3, PRKAA2, LCN2, TRIM7, MDFIC, ZNF117, CYFIP2, LYPD3, NR3C2, RNF186, EIF4A3, IGFBP4, NLRP1, SH3RF1, TESC, PTPN22, GULP1, FSTL4, OMD, ATAD2, FOLR2, PI16, TP53I3, MAL, SAMD9L, STAC, RPP25, NR0B2, PLA2G10, MAN1A1, PPM1M, EEF1E1, CLSPN, CLGN, RASSF2, FMO2, SDC1, HYLS1, SCUBE3, TP63, VIM, AQP5, SELPLG, SKP2, CBX2, CMBL, TM6SF1, PDE10A, CFAP251, SESN1, BLM, IL24, PAPSS2, VWA3A, RPL22L1, ADRB2, STEAP2, CD302, KCTD14, PPEF1, RCOR2, DUSP4, MS4A2, DQX1, PRRT2, SLC1A1, MSI1, FAM117A, STYK1, TAC4, IKZF1, MYBPH, E2F7, TMED6, TRIM22, PDE6B, THBS1, XG, ZWINT, SLC22A17, B3GNT7, CCDC17, CYP4F11, TNFSF13B, AGRP, GGH, MACROD2, CCDC8, LAMB3, BIK, AIF1, C1orf87, GPC3, PITPNC1, PLD5, KIAA1549, GPR34, ZNF43, USP2, KRT86, ARTN, RAN, PTPRG, S100B, AMIGO2, MXRA8, KRT18, SLC33A2, SLC27A4, NUF2, CFLAR, NQO1, VSIG1, RAD54L, AKR1C4, C4BPA, CISH, AKR1C1, SLA, TLR2, STOM, SNTB1, CFD, CIRBP, GNG4, PIK3CG, TPPP, RAC2, CCT5, RTN4RL2, FGFR2, TCF21, CLEC4F, RHOV, TOP2A, SLC6A20, NR2F1, IL22RA1, HSPA1A, EHD2, CA11, GUCA2B, TMEM108, ZNF608, CD40LG, E2F2, NKX2-1, SPATA18, DNAJB4, TNNI2, CD44, PPP2R1B, B3GNT8, DYNC2H1, TMEM117, NEDD9, PHGDH, TRAF3IP3, NMB, MRPL12, HGF, PPARGC1A, KLHL6, DBF4, CHIT1, PIK3R1, MGRN1, ACP5, AEBP1, ODC1, DDC, PRG4, MSMB, DPEP2, CDH11, RASSF8, KAZALD1, LBP, RUNX3, C6orf118, BRI3BP, CDCA5, FGL1, BMP4, UCK2, RASGEF1A, SCNN1B, KCNK5, GJB3, SCUBE2, ENO3, APCDD1, MDFI, C11orf16, ECHDC3, BCL2, KIF1A, DUSP2, MYH10, APOBEC3G, LRIG3, ECT2, TSPAN4, TAGAP, TGFBR3, AKR1C3, TMEM98, TXNIP, PTS, PEG10, DTX3, STC2, PAM, SLC5A1, LOXL2, COL8A1, CHODL, SVEP1, SLC7A2, MUC4, TLE4, TMEM119, CXCL14, ZNF540, SYTL2, SLC37A2, ALDH18A1, TSPAN3, ZEB2, RSPO1, BYSL, CCL19, PTGES, PIK3AP1, TAPT1, HELLS, SLC44A5, CDK8, RAD51AP1, ACE2, MAFK, AMOT, LYNX1, CCNP, DTL, RNASE1, C11orf24, ZNF439, SAMD13, RGS10, DNMT3B, MAMDC2, SFTPB, TMEM14A, TPSD1, NUSAP1, KRT83, TRIB3, PCSK1, CDC25A, PLS3, SLC25A10, CHRNA9, CD86, PUS1, PCK1, FANCI, VNN1, TNFSF10, LMO3, FURIN, PTGER4, TEKT2, LRFN4, EVL, LMO2, ALOX15B, GPX2, ZDHHC15, DOK4, SOX15, CACNB1, MR1, GAST, DOCK2, WDFY4, TINAG, OGFRL1, PTPRT, CACNA2D2, CHD7, PLEKHG2, CPVL, ANGPT1, HLA-F, CPAP, SLC4A4, LTBP4, RENBP, NCKAP1L, FBLN1, IKZF3, HBEGF, LMOD1, FADS6, ALOX5, ESCO2, UHRF1, MERTK, PKMYT1, SNX25, CPLX2, CAMK1D, BTNL9, ENPP1, IL20RB, ADAMTS8, ATP8A1, ABTB3, SPECC1, BMP6, NKX2-3, CX3CL1, DAPK2, C16orf54, ABCC6, SPMIP6, PLK1, HCLS1, RFX2, ID1, HSF2BP, LYZ, ITGA9, IFI44L, CENPO, SLC16A3, SERPINA3, ARHGEF16, EFHC2, SORBS1, SP5, CYBB, DPYSL3, MSN, TBL1X, TMEM43, CIMIP1, IFI44, RSPO2, HNF1B, GABRB3, KRT6A, FABP4, FOXC1, THBS4, CD1B, SPINK2, SLC34A2, CSF2RB, DNAH9, CD53, PLXNA2, CYB5A, KRT81, MLLT11, HOPX, AACS, ABI3, MYOZ1, MYEOV, ADORA1, ISG20, RGS20, ITGAX, SFRP5, ABCA6, POLE2, SLC1A7, UBE2S, INSL4, OPN3, FYN, DUSP6, DTX4, RGL1, SOD3, ARRDC3, PTTG1, CRY2, C1QB, NPNT, INA, P2RY13, C6, GPC4, PPT2, THPO, MGP, CHPT1, AHR, MMP19, F7, TUB, FGFR3, HMMR, DAPP1, HNF4A, RPRM, ALOX15, PTK7, CTSF, TCEAL3, EDNRA, ICAM5, TPX2, ZNF502, HPDL, CST6, NRP1, RPS6KA2, CYP2C18, SACK1B, ESPL1, SLC28A2, CLEC3B, FST, TRAF1, CNTN6, RACGAP1, NFXL1, EPN3, DEPDC1, IGFBP7, IFI27, DUOX1, CKS2, CADPS2, MEF2C, FOLR1, GLCE, JUN, GAS2L2, GAB3, NMNAT2, PARVG, TUBA1C, SMAD7, KIF11, AGMAT, ANKRD44, STK39, WFDC10B, KIF2C, IGFBP6, LRRC4, RPS6KA3, ANKRD9, PIM3, GPD1L, GZMK, PECAM1, CSAG1, PIR, CENPF, FYCO1, TSPAN8, TUBA1A, RAPGEF5, LAT2, FUCA2, TM4SF5, SCARF1, PTPRZ1, C1QTNF6, AMBP, SUV39H2, ARHGEF4, GRIN2D, TACC3, SCD5, OLR1, ZNF708, CDH3, CEACAM4, GINS1, FBLN5, DCBLD2, MTHFS, CDKN3, NDUFA9, LIPA, THEM5, BCL2L10, RASSF5, FASN, MKI67, DKK1, MAP6, MX1, GPRIN2, PLEKHA4, FECH, IRF4, PTPRE, HLA-DMA, BTK, PLEKHG6, ESM1, RYR1, NCAPG2, GDF11, MEOX2, PLLP, LAMP3, MAOB, SPAG5, CD27, GDA, ZNF100, CD3E, NINJ2, SKI, DHDH, PEBP4, DNAH11, CD2, FNDC5, CYP27A1, NOTCH2, DNAJC15, FOXQ1, ADH1B, MYH11, CHIA, ITGA4, ADM, DLC1, LIFR, FIRRM, TK1, CD69, SCD, IL1R2, MAGI3, ZNF429, MARK1, DOK2, ANGPT2, ZFP2, RIC3, ID2, CALCA, HMGA1, GSTP1, RASAL1, SCNN1A, PIK3R5, CABP4, LDOC1, ST6GALNAC6, CLEC12A, SPRED1, CDH24, TMEM190, TDG, SRMS, CKMT1A, ECE2, RBPMS, DPP4, B3GNT5, PRAP1, TEK, EML4, SSBP2, BACE1, ANKS4B, FUCA1, SAMD4A, COX5A, MYO1E, LRRC36, MAPK4, HSPB6, COL4A3, PDIA3, TNS4, FAS, EME1, TNFRSF19, GLB1L3, ZBTB16, TSKU, LY6K, EPHA4, OSGIN1, SPIRE2, AK1, CLEC10A, SLCO4C1, MARCO, CXCL5, MPEG1, CHEK1, KCNK17, NAPSA, APOH, COMTD1, CENPA, LPL, RTN4RL1, EGF, HOXA10, RAB10, ARHGEF19, TRIB1, MUCL1, HLA-DPB1, LUM, DOCK11, APOBEC1, ZP3, CHST9, PCSK9, LTBP2, SLFN12, SFN, CACHD1, NFIX, FHL1, FMO5, BOLA3, LIX1L, MYL9, CD52, ITGBL1, KRT7, CD83, MAP3K3, ADCY9, FIGN, CENPL, SNCG, SLCO3A1, SLC39A5, TYROBP, SH3BGRL, CRYM, STK32A, GAL, RSPO3, CPE, CENPE, AKAP14, QPRT, HTR3A, SLC25A29, CAMK2D, IL10RA, CYBRD1, MICAL2, COLEC12, ABCA4, RECQL4, SPMIP8, F11, SDC2, S100A12, FXYD4, SIGLEC6, ADPRHL1, PRIM1, NDRG2, NFIB, RCCD1, CYSLTR1, NCAPH, ODAD2, HCST, SGCE, CBLC, SMOX, PHYHD1, FOXF2, ITGA8, CD82, FOXJ1, CD47, PTGS1, ST6GALNAC2, CD84, GCNT4, COX7B2, MMP24, SPN, ADAM8, MALL, LRP2BP, DCN, RAB11FIP3, TBX4, IRX2, AURKA, TBX5, AHNAK, IQGAP2, EGLN3, IL33, MYO1F, GCNT3, CCDC69, DDO, LY86, ST3GAL5, NRGN, PTN, CAPN5, MCM4, SRXN1, CMTM3, PIK3CD, MTMR2, RNF19A, TUBB3, ARHGAP11A, GOLM1, AVPI1, HGD, HEBP2, RPP40, DOCK8, F13A1, SEZ6L2, DDAH1, ATP8B2, ATP6V0D2, MEGF11, FAM81B, HLA-DOA, NRG4, BEX4, SLCO2A1, RAB37, SCTR, DKK3, BCAS1, CDKL2, ECHDC2, ITGB3, SYT13, FKBP4, INPP5D, LAMA3, ITGAM, CD14, RUNX1, PLA2G4A, CCL2, LCP1, CCR2, PFKP, ABCB6, FMO3, GCNT2, TRIM31, PLEKHA6, GLCCI1, PAEP, ENC1, SIX1, SLC7A10, KHDRBS2, PLCD3, RRAD, STS, TMEM17, RGS1, NGFR, GABBR2, CHRDL1, COL4A4, KCTD3, FOSL1, CBR3, SLC16A1, IGSF6, PPP1R1B, B4GALT4, ARMCX1, GMDS, PRICKLE1, PIGR, MAGEA1, TMEM100, APOO, PLEKHH2, MUC20, GNA14, KCNJ15, FCRL1, DIO1, SUSD4, FGD3, NXN, MYBPHL, GPT, HERC6, RFK, MGLL, CD3D, TIMELESS, CD59, UGT1A6, TMEM37, UBTD1, PTPRN, PDZD4, CDC42EP3, BOP1, SELL, MAPKAPK3, RERG, IMPA2, WNT5A, ATP10A, STK17A, SOCS1, FGR, HDGF, STXBP1, HMGB3, LEMD1, OGT, TGFBR2, APLP2, BACE2, IRS2, MAP7D2, FGG, ATP11A, SPSB2, KCTD12, SLC7A11, NCF2, B4GALNT3, FAM20A, IFI16, SCN7A, ARHGEF17, TNXB, PTPRH, CX3CR1, TIMP3, PPIF, PSMD14, PANX2, DHRS3, USP44, TPD52L1, SELENBP1, LPXN, KCNMB4, CASP1, WDHD1, IVL, MRPS12, CD37, S100A8, GAS7, NFAM1, ARMC3, PIF1, CFTR, TCEA3, TNFSF12, MYLIP, PYCR1, MAGEA3, BHMT2, ETV1, PDSS1, EMP2, EGLN1, CD96, ACSS1, MYO6, C14orf132, VDAC2, TMEM184A, OMG, CHAC2, SYT7, FLAD1, TLR7, APOD, ZFP42, KCND3, SLCO2B1, MIA2, PAICS, RRS1, CMTM7, IRF8, KCND2, KYNU, RAB26, CAPN3, CLIC6, ADAMTS1, MIF, BRCA1, PLA2G1B, ROS1, CEP55, SPEF1, NCAPD2, OLFML1, MMP2, SOX21, ITIH5, EHBP1, STRAP, RHOF, DNAJB13, TSC22D3, IER5L, YBX2, CTSH, IFITM1, GATA6, BAAT, DDIT4L, OSCAR, DHCR7, MSLN, MSR1, PODN, GSTO2, TRAIP, HOXB7, EMCN, SLC15A3, WDR12, IDS, NDN, C1QC, SLC41A1, MXRA7, INCENP, SLC25A42, TTC22, LOXL4, VIPR1, ALOX5AP, LRP4, SMARCA4, LDLRAD1, CA13, XPOT, B4GALNT1, WDR76, SERPING1, LMNB1, TCEAL2, TRIM29, SPC25, C1QA, CD93, PLXNC1, SDF2L1, MANSC1, MYLK, KLF8, RND1, EFNB3, NFKBIZ, KPNA2, SHCBP1, GPR68, SLC39A8, EIF1AY, ENTPD8, SGCA, PDPN, STEAP3, MT1E, EXPH5, VSIG2, HLA-DOB, DNER, GLI3, TRIM2, WFDC2, IGSF10, RPL39L, IFNAR2, CYCS, RAB38, S100A16, ARNT2, ABLIM1, PRNP, ALDH3A1, ARHGEF6, RSAD2, FRZB, FGA, PGAM5, EIF4EBP1, TGFB2, PID1, SUSD2, CLUL1, ITPR2, HPGD, CBX7, SORL1, BLVRB, CFI, ITGA2, NKD2, ACSL3, ZNF682, AKR1B10, TASL, C3AR1, ASF1B, CR2, BCHE, SEMA5A, FA2H, CTSG, ARHGAP20, AMDHD1, ATP1B1, GMFG, PDLIM4, MEGF6, CD300C, CLDN1, KRT17, CCR5, LAPTM5, CGNL1, ZMAT1, PNMA2, MELK, ZNF626, NOTUM, PGD, HK3, MTFR1, ARHGAP9, STOML3, TMEM163, GCSH, ABHD4, BARX1, GDF5, PRTFDC1, COL13A1, PRDM16, OGN, FOSB, EFNA3, NQO2, ESPN, HHATL, CD1E, RCBTB2, CYP1B1, BCAT1, EFEMP1, LTB, CDK6, PYGL, MAGEA12, GRTP1, RASL11A, POLQ, RAD54B, MMRN1, CSF1, CDH17, CEACAM19, SLC45A4, TNIK, OPLAH, BTBD16, F5, VSIG4, CCL23, ARHGAP24, P2RX7, TEAD4, APOBEC2, P2RY14, TROAP, RFTN1, LGI3, CSF1R, TP53INP1, CPS1, MAGEA4, KLK8, KCNC3, AVEN, WAS, GAPDH, PSRC1, LYST, RAD51, SCARB1, SCGB3A1, IFT57, TTLL12, KCNJ2, ADA, SLC43A3, FLNC, KIF13A, S100A9, KDR, GIMAP6, G6PD, SLC9A9, ABCC1, PENK, SCPEP1, CCDC77, AKNA, SPRY4, TGFB1, RGN, KCNA3, PGM5, TFG, BTBD9, PHACTR1, ARHGDIB, IL11RA, ROBO2, GYG2, LRP8, SLC16A4, FBXO5, GPD1, PSCA, DPYSL2, CITED2, HSPA2, ACOXL, PPP1R14C, DIRAS3, EPB41L4A, NOD1, CHST3, ABCA8, RFC4, ARHGAP15, HOXD1, ENG, MRPL15, AP1S2, PKP1, SDC3, HTATIP2, ECM2, AKR7A3, ODAD4, TLR4, CLIC5, HLA-DRB5, EXO1, TFF1, IL1R1, PIM2, ZNF165, GNAI2, S100A13, CEBPA, ZNF486
